Paper: PMC11892029
Gene lists read by software from the paper's tables and supplementary files (Rummagene). Names were converted to human gene symbols, whatever the organism studied; row order is not kept.

Column: MCO2-6-e70134.nxml-TABLE_1-Gene_symbol
Genes (11): ABCC8 AQP1 ATP13A3 BMPR2 EIF2AK4 GGCX KDR KLK1 SLC6A4 SOX17 TBX4

Column: MCO2-6-e70134.nxml-TABLE_2-Histone_enzyme
Genes (9): HDAC1 HDAC10 HDAC2 HDAC3 HDAC5 HDAC6 HDAC8 SIRT1 SMYD2
